Paper: PMC9854222
Gene lists read by software from the paper's tables and supplementary files (Rummagene). Names were converted to human gene symbols, whatever the organism studied; row order is not kept.

Column: 12864_2022_Article_9100.nxml--Gene
Caption: speckle and normal groups. After quality control, a total of 615,170,158 raw reads and 604,**2**  Differentially expressed genes (DEGs) between the hens that laid speckle and normal eggsIQSEC3BFSP2TMOD4LOC112530987PseudogeneTRIQKGABRA2
Genes (5): GABRA2 IQSEC3 TMOD4 TRIQK BFSP2
